Paper: PMC11506826
Source: Rummagene, which extracts columns of genes from supplementary tables. Genes are given as human symbols even where the study used another organism, and not in the table's order.

Column: diagnostics-14-02334.nxml-Table_1-Antibody
Genes (7): NCAM1 CD34 CD68 ENO2 SMN1 GFAP PDPN

Column: diagnostics-14-02334.nxml-Table_5-IHC_Marker
Genes (8): ENO2 PDPN SOX10 CD68 GFAP CD34 NCAM1 SMN1
